Paper: PMC5079003
Gene lists read by software from the paper's tables and supplementary files (Rummagene). Names were converted to human gene symbols, whatever the organism studied; row order is not kept.

Column: JAH3-5-e002851.nxml--Biomarker
Genes (7): CCL20, CCL3, CCL4, CX3CL1, CXCL1, CXCL16, CXCL6
